Paper: PMC11695298
Source: Rummagene, which extracts columns of genes from supplementary tables. Genes are given as human symbols even where the study used another organism, and not in the table's order.

Column: fonc-14-1516357.nxml-Table_1-Channels
Genes (10): CACNA1G CACNA2D1 PKD2 STIM1 TRPA1 TRPC1 TRPM6 TRPM7 TRPV1 TRPV4
